Paper: PMC3276721
Gene lists read by software from the paper's tables and supplementary files (Rummagene). Names were converted to human gene symbols, whatever the organism studied; row order is not kept.

Column: v1.xml-Table_1-RTK
Genes (7): FGFR3, PDGFRA, FGFR1, EGFR, KIT, FGFR2, FGFR4
